Gene lists read by software from the paper's tables and supplementary files (Rummagene). Names were converted to human gene symbols, whatever the organism studied; row order is not kept.

Genes (5): CSF1 TARBP1 UPF3A VPS29 VPS35
Column: mbo004173404sd1.xlsx-Only_ppGpp_cdiAMP_sig_Negative-GENENAME

Paper: PMC5527313
